Source: Rummagene, which extracts columns of genes from supplementary tables. Genes are given as human symbols even where the study used another organism, and not in the table's order.

Genes (5): C12orf57, C4A, C5, C9, CYRIB
Column: v1.xml-Table_1-Component

Paper: PMC2741312
